Source: Rummagene, which extracts columns of genes from supplementary tables. Genes are given as human symbols even where the study used another organism, and not in the table's order.

Genes (5): CLDN2, CXCL8, GJB1, IL1B, TJP1
Column: fmicb-08-01682.nxml--Observed_proteins
Caption: developing a qualitative integrated model to decipher the detail mechanism triggered by over-expression of IL**1**  Summary of comparison between reported experimental observations and simulation resultsCLDN2CX32ZO-1IL8IL1BNF-κBERKMAPKP38

Paper: PMC5592237
